Paper: PMC5702520
Gene lists read by software from the paper's tables and supplementary files (Rummagene). Names were converted to human gene symbols, whatever the organism studied; row order is not kept.

Column: SCT3-6-2160-s003.docx-0-Primer
Caption: Supplement Table 1  Click here for additional data file
Genes (5): PTH1R, RUNX2, DLX5, LSS, PPIA
